Paper: PMC11481198
Gene lists read by software from the paper's tables and supplementary files (Rummagene). Names were converted to human gene symbols, whatever the organism studied; row order is not kept.

Column: ADVS-11-2406333-s002.xlsx-Kla-Gene_name
Genes (815): ABCE1 ABCF1 ACAA2 ACAD8 ACADVL ACAN ACAP2 ACAT1 ACIN1 ACOT9 ACP5 ACSF2 ACSF3 ACTA1 ACTBL2 ACTG1 ACTN1 ACTN4 ACTR2 ACTR3 ADAR ADH1B ADH5 ADIRF ADISSP ADK ADNP ADPRS AGFG1 AGR2 AHNAK AHNAK2 AIF1 AIP AK1 AK2 AKR1C1 ALAD ALDH1A1 ALDH2 ALDOA ALDOC ALYREF AMBP ANO5 ANO6 ANP32A ANP32E ANXA1 ANXA2 ANXA3 ANXA4 ANXA5 ANXA6 AP3B1 APBB1IP APCS APEX1 API5 APOA1 APOA2 APOC2 APOE AQR ARCN1 ARHGAP1 ARHGAP4 ARHGDIA ARHGDIB ARL3 ARL6IP5 ARMC1 ARPC1B ARPC2 ARPC4 ARPC5 ARPIN ASAH1 ASS1 ATF7 ATG7 ATP1A1 ATP5F1A ATP5F1B ATP5MG ATP5PD ATP5PO ATXN1 BACC1 BACH1 BAG2 BCAP31 BCAT2 BCLAF1 BGN BRD4 C3 CA1 CALD1 CALM3 CALR CANX CAP1 CAPG CAPZA1 CAPZB CASP3 CASP7 CAST CASZ1 CAV1 CAVIN1 CAVIN2 CBR1 CBX3 CBX5 CCDC6 CCS CCT2 CCT5 CCT6A CD2BP2 CD36 CD74 CDC37 CDC42 CES1 CFDP1 CFL1 CHAMP1 CHD4 CHMP1B CHMP2A CHMP4B CHMP5 CKAP4 CLC CLIC5 CLIP1 CLTA CLTB CLTC CMAS CMTR1 CNDP2 CNN1 CNN2 CNN3 CNOT3 CNP COL1A1 COL1A2 COL2A1 COL3A1 COL6A1 COL6A2 COL6A3 COL6A6 COL9A3 COMMD8 COPA CORO1B CORO1C COTL1 COX4I1 CPNE1 CPSF1 CRABP2 CREB1 CRIP1 CRIP2 CS CSRP1 CSRP2 CSTB CTBP2 CTNNA1 CTSD CTTN CUL5 CWC15 CYB5R1 CYB5R3 CYCS CYRIB CZIB DBI DBNL DCLRE1B DCN DCPS DDAH2 DDT DDX1 DDX17 DDX39A DDX39B DDX42 DDX46 DDX5 DES DHX15 DHX38 DHX9 DKC1 DLAT DLD DNAJA2 DOP1A DPF2 DPP4 DPYSL2 DPYSL3 DR1 DRG2 DSTN DUT ECH1 ECHDC1 ECPAS EEF1B2 EEF1G EEF2 EFHD2 EHD2 EHD4 EHMT2 EIF2S2 EIF3A EIF3B EIF3C EIF3G EIF3H EIF4A1 EIF4A3 EIF4B EIF4E EIF4G1 EIF4H EMD EML4 EMP2 ENAH ENO1 ENSA EPB41L2 EPHX1 ERO1A ETV6 EXOC8 EZR FAM50A FARSB FASTKD3 FBL FBN1 FBXO5 FCHO2 FERRY3 FGA FHL1 FKBP1A FKBP3 FKBP5 FLNA FLYWCH2 FNBP1L FSCN1 FTH1 FTL FUBP1 FUS GAPDH GATAD2B GATD3 GBP1 GCN1 GDAP1 GDI2 GGA1 GIMAP4 GIPC1 GLS GLUD1 GMFB GMFG GMPR2 GNAI2 GOT2 GPI GPRC5A GPS2 GSTO1 GTF2I H1-0 H1-2 H2AC14 H2AC6 H2AX H2AZ2 H2BC10 H2BC12L H2BC13 H2BC14 H2BC15 H2BC17 H2BC18 H2BC21 H2BC26 H2BC5 H2BC9 H3-3B H3-7 H3C13 H4C16 HADHA HADHB HAPLN1 HBA2 HBB HBD HBG2 HCFC1 HCLS1 HDAC1 HDAC2 HDAC6 HDGF HDGFL2 HDLBP HINT1 HLA-DRA HMBS HMGB1 HMGCL HMGN2 HNRNPA0 HNRNPA1 HNRNPA2B1 HNRNPA3 HNRNPAB HNRNPC HNRNPD HNRNPF HNRNPH2 HNRNPK HNRNPL HNRNPM HNRNPU HNRNPUL2 HP HSD17B4 HSP90AA1 HSP90AB1 HSP90B1 HSPA1B HSPA4 HSPA5 HSPA8 HSPA9 HSPB1 HSPD1 HSPE1 HSPH1 HTATSF1 HYDIN IARS1 IDH2 IFI16 ILF2 ILF3 ILK ILKAP INIP INTS4 IPO7 IQGAP1 ISOC1 ITPR3 JMJD1C JPT1 KANK2 KAT7 KBTBD2 KHDRBS1 KHSRP KPNA3 KPNA6 KRT18 LACTB LAMA5 LAMB2 LANCL1 LASP1 LCP1 LDHA LDHB LIMCH1 LMBRD2 LMCD1 LMNA LMNB1 LMNB2 LMO7 LPP LRBA LRRC59 LSM6 LSP1 LTA4H LUM LXN MACROH2A1 MAD1L1 MAGOH MAP4 MAPRE1 MATN1 MATR3 MBD2 MDH1 MDH2 MECP2 METTL3 MFAP4 MGST1 MIF MMP12 MNDA MOB3B MORC3 MRE11 MSN MTA2 MVP MXRA7 MYH10 MYH11 MYH14 MYH9 MYL6 MYLK MYO1C MYO6 NAA15 NAMPT NANS NAP1L1 NAP1L4 NAPSA NCAM1 NCDN NCOR1 NCOR2 NEBL NECAP2 NEDD8 NELFA NFATC2 NHLRC2 NIPBL NME2 NMNAT1 NNMT NONO NOP58 NPC2 NPM1 NSF NSUN2 NUCLEOLIN NUDT21 NUMA1 NUP133 ODR4 OTULINL P4HB PABPC1 PABPN1L PACS1 PAICS PAK2 PARK7 PARP1 PAWR PCBP1 PCBP2 PCMT1 PCYOX1 PCYT1A PDAP1 PDCD4 PDCD5 PDIA3 PDIA4 PDLIM1 PDLIM3 PDLIM5 PDLIM7 PDS5A PFKL PFKM PFKP PFN1 PGAM1 PGD PGK1 PGLS PHB1 PHF23 PHRF1 PIP4K2A PIP4K2C PKM PKN2 PLEC PLIN3 PLPBP PLS3 PML PNKP PPA1 PPIA PPIB PPIG PPL PPME1 PPP1CA PPP1CB PPP1R11 PPP1R12A PPP1R13L PPP1R14A PPP1R14B PPP1R2B PPP2R5D PPWD1 PRCC PRDM2 PRDX1 PRDX5 PRDX6 PRELP PRKAR2A PRKAR2B PRKCB PRKCSH PRKDC PRMT5 PRPF38B PRPF4 PRPF6 PRPF8 PRRC2A PSAP PSIP1 PSMA1 PSMA3 PSMA7 PSMC1 PSMC2 PSMD12 PSMD3 PSMD9 PSME1 PSME2 PSME3IP1 PSPC1 PTBP1 PTBP3 PUF60 PYGL QPRT QRICH1 QTRT2 RAB13 RAB1A RAB3GAP2 RAC2 RALY RAN RANBP2 RANGAP1 RAP1B RBM10 RBM14 RBM15 RBM17 RBM22 RBM25 RBP1 RCC2 RCOR1 RDX RECQL REXO2 RGS10 RIC8A ROCK1 RPA1 RPGRIP1 RPL10A RPL18A RPL19 RPL22 RPL23A RPL27A RPL3 RPL30 RPL35A RPL5 RPL6 RPL7 RPL7A RPN1 RPS10 RPS20 RPS21 RPS3 RPS3A RPS5 RPS8 RPSA RRBP1 RSF1 RUVBL2 S100A10 S100A11 S100A13 S100A4 S100A6 S100A8 S100A9 SAE1 SAMHD1 SAP130 SAP30BP SARNP SART1 SBDS SCARB2 SCIN SDHA SEC24B SELENBP1 SELENOH SENP7 SEPTIN2 SEPTIN9 SERPINA1 SERPINB1 SERPINF1 SERPINH1 SF3A1 SF3A2 SF3B1 SF3B2 SFN SFPQ SFTPA1 SH3BGRL SH3BGRL3 SH3GL1 SH3KBP1 SIN3A SKP1 SLC25A24 SLC25A3 SLC25A4 SLC25A5 SLC25A6 SLC27A3 SLK SMARCA5 SMC3 SMN2 SNCG SNRNP40 SNRPA SNRPA1 SNRPB2 SNRPE SNRPG SNTB1 SNW1 SNX19 SNX2 SNX6 SNX9 SOD1 SOD2 SPAG9 SPRR1B SPTA1 SPTAN1 SPTB SPTBN1 SPTBN4 SQOR SRP14 SRRM1 SRSF3 SRSF6 SSB SSR2 SSR3 STAT1 STAT6 STIP1 STMN1 STT3B SUB1 SUCLA2 SUDS3 SUMO2 SUMO3 SVIL SYNCRIP TAGLN TAGLN2 TALDO1 TARDBP TBCA TCEA1 TCEAL1 TCOF1 TES TF THRAP3 THUMPD1 THYN1 TKT TLE3 TLN1 TMED10 TMED9 TMEM109 TMPO TMSB4X TMT1A TOP1 TOP1MT TOP2B TP53BP1 TPD52 TPI1 TPM1 TPM3 TPM4 TPPP3 TPR TRA2A TRA2B TRAP1 TRIM22 TSN TSNAX TSSC4 TST TTLL12 TUBA1B TUBGCP2 TUFM TXN TXNDC17 TXNL4B U2AF2 U2SURP UBA1 UBA2 UBA52 UBE2E1 UBE2N UBE2V1 UBE2V2 UNC45A UPF1 VAPB VARS1 VASP VCL VDAC1 VIM VPS13C VTA1 VWA5A WAS WBP11 WDR1 WDR44 WDR5 WDR77 WDR81 WRNIP1 XPO5 XPO7 XRCC1 XRCC5 XRCC6 YAP1 YME1L1 YWHAB YWHAE YWHAG YWHAQ YWHAZ ZBTB16 ZBTB7B ZFR ZNF148 ZNF207 ZNF217 ZNF592 ZRANB2 ZYX
